Gene lists read by software from the paper's tables and supplementary files (Rummagene). Names were converted to human gene symbols, whatever the organism studied; row order is not kept.

Genes (1753): SELENOH, EML4, SF3B5, EIF3F, ATAD5, KIAA0319L, CMC1, H2AZ2, RHOA, FAM107B, TXN2, MKI67, TPM3, YWHAE, SMAP2, GK, RPL30, ACAT2, IL6ST, COX7C, NRM, TRAT1, SRGN, TPGS2, MRPL34, DTL, TMIGD2, MYL6B, RPS7, JUNB, FBXO5, BATF, KDSR, DCAF7, NAPA, RNASEH2B, SFXN1, MAPK1IP1L, ZFP36L1, BST2, LSM7, THADA, PSMD11, ATP5MC1, HJURP, CKS1B, SYTL2, CD44, ENTPD1, MRPL17, ATP6V0E2, TMBIM4, TEX264, UBL5, NUCLEOLIN, ELF1, DUT, PDCD6, IFNG, BTG3, SQOR, PDIA3, ANXA2, KLRC2, ARPC2, NACA, LBH, HMGA1, ARL6IP1, VPS29, SAT1, PCLAF, CHEK1, CXCR3, XBP1, AOAH, ZNF331, RANBP1, PSMB2, EBNA1BP2, FLT3LG, HAVCR2, ITGB2, UQCRC1, DNPH1, CYC1, COPS3, RPS26, CCL5, TNFRSF14, EPB41, RHOH, SHFL, TBCB, RGS10, YPEL5, CKLF, GINS2, TNFRSF18, ACAP1, ATP5F1B, ZEB2, SYNE1, CXCR6, IL7R, PIM1, FGFBP2, HNRNPM, PTPN6, GLO1, ARHGAP9, SF3B4, COMMD4, RPS29, VBP1, RAP1B, PTBP1, ITGB1BP1, UTRN, DCK, TCP1, BIRC3, CYBC1, MT-ND4, SLC1A4, RNF149, USP18, YWHAB, HMOX2, CBLB, MAGEH1, PMVK, CTSL, ANP32A, PARP8, JMJD1C, TIGIT, SLFN5, DYNC2I2, HLA-DQA2, ZFP36L2, H3-3B, TMED10, EIF4G2, CD4, MT-CO1, BTF3, FIS1, USP15, RNASEK, MYCBP, ANP32E, SCML4, RAD51AP1, ETFB, RPL34, ATP5IF1, VAMP8, ZFP36, CSNK1A1, TNFRSF1B, C12orf75, EIF4A1, COX6C, XRCC5, NDUFS3, HINT2, EVL, COX17, CDC27, CTSA, KLRF1, MPST, TAP2, IFIT3, NME2, GLIPR2, RRP7A, DDX60, FERMT3, MXD3, XPO1, RTF2, GZMH, NDUFA7, CNPY2, CLNS1A, CD53, ACP5, UCHL5, LRR1, PYHIN1, RPL12, ATP5MG, DEK, RPS11, BBLN, HNRNPA3, P4HB, PAFAH1B3, UBE2F, DOK2, HCST, CHMP2A, ZNF706, CDKN2A, SRSF2, CD3G, SUB1, RPL26, DSTN, COX5B, CDK2AP2, DCTPP1, CAP1, UBE2T, CCT3, HNRNPU, COPE, HERPUD1, LMNB1, CD96, VMP1, ARF4, LRRN3, SNX17, BTN3A2, ETFA, EIF3G, UXT, VMA21, POLR3K, PDE3B, MYO1F, YWHAQ, IKZF2, TROAP, ARL6IP6, XCL2, NCAPH2, PPDPF, CEP43, CD70, MCL1, DNAJB1, PRSS23, GIMAP7, VAMP2, BCL11B, NUCB2, CD8A, FCRL6, RPL18A, ANKRD44, AKAP13, CAPG, MEA1, OCIAD2, TESC, NME3, MAP3K4, CD82, LSM3, IL32, CD74, S100A6, ATP5F1D, ISG20, EID1, CHCHD2, CISD2, JPT1, NSA2, CYBA, MT-CYB, YIF1B, H3-3A, FYN, CACYBP, SLC2A3, PSMD1, ARPC4, ARHGAP15, PLAAT3, STRAP, SIRPG, KIF14, SNRPC, CD6, CDC42SE2, SHMT2, PUF60, EMP3, COXFA4, SNU13, UFD1, MPDU1, TPR, TADA3, TUBB4B, TIMM10, UBE2S, TPRKB, UBE2L3, SNRPA, PHLDA1, SHISA5, NSMCE1, PSMD8, IRF9, SSRP1, CEP57, UCP2, ATP5PO, CD247, S100A4, CD300A, RPS10, NUP210, RPL38, MRPL51, COX6A1, RPS18, TEX30, CDCA3, NKG7, PSMG1, RBBP7, AGTRAP, IMP3, CHMP5, PET100, CD55, CNIH1, NDUFA11, HLA-C, SSNA1, AHI1, MTDH, CAPN2, KIF20B, AKIRIN2, GSTO1, SF3B2, CDKN1A, ARHGDIA, ABRACL, NAA20, GUK1, DBI, SNRPG, GTF2A2, MAP2K3, CDK1, RPL5, HLA-B, CCL4L2, PPIA, RPLP0, ATP1B3, RASA2, IL2RB, HSPB1, UQCRQ, RSRP1, C11orf58, FLNA, RPLP1, MDH1, HNRNPF, MRPL16, UGP2, ARF5, HTATSF1, PFN1, ECH1, HP1BP3, SUMO2, CANX, CCT2, WDR1, H4C3, CREM, PLSCR3, TNFRSF9, ANAPC11, NDUFB11, HAT1, TCF25, ITK, TMEM230, ERH, EXOSC8, PASK, CD37, RFC1, JUN, RHOG, PDCD5, DPP7, TACC3, NCAPH, NDC80, ELOC, GYG1, UBXN1, STAT4, RAB5C, LAMTOR5, HMGN4, PSIP1, NCAPD3, BOLA3, MT-ND1, FLOT1, PHPT1, RAD21, TNFAIP3, RAPGEF6, RPA1, CCT4, OLA1, GYPC, NCR3, GUSB, ZNHIT1, NDFIP1, SRI, ADRM1, CHST11, SF3B6, IVNS1ABP, MTPN, CCL3, GNAI2, RPS14, OST4, CDC42, IFI6, PLPP1, MCM2, PTGER4, EIF3L, PSME1, TXK, UBE2V1, ACTR3, FOXP1, STAG1, TTF2, MRPL52, PPIF, CIRBP, PPM1K, SPON2, NDUFA6, ACTB, FAF1, TRIM22, CLIC3, PRF1, PPP1R16B, RAC2, CCNB2, IFT25, RUVBL2, ZAP70, SEPTIN7, CARD16, GALM, HIF1A, KRT86, FURIN, LAIR2, FASLG, PLSCR1, PHF19, JAK1, MCUB, ATP5F1A, UBE2D2, SUPT16H, DEPDC1B, GLRX, UBXN4, IFIT2, STMN1, PSMB7, PSMA6, CTSH, MRPL18, HERC5, SS18L2, LYST, RPS12, PARP1, GNG5, RPS2, HNRNPK, TNF, CTSW, CALM1, ATP6AP2, TENT5C, VDAC1, XRN1, PGD, RBL2, RBPJ, FYB1, RAB3GAP1, ERP29, NUTF2, SNRPF, BRCA2, NUSAP1, SMC1A, LTAP1, COMMD8, HLA-A, POMP, COPZ1, ATP5PD, AHNAK, KLRB1, SMC3, SAMD9, LRBA, ATP5F1E, UQCRFS1, FAM111A, KHDRBS1, MDH2, TXN, FNBP1, KLF6, ATP5ME, BAZ1B, ICAM3, COTL1, MEAF6, OAS3, DNAJB6, CHURC1, HCFC1R1, IFI44L, NDUFC1, DNAJC1, UHRF1, SLA, CMTM7, DCXR, VIM, NAMPT, TMEM106C, GPBP1, TNIK, BANF1, ICOS, CD99, HMGN3, GET3, GMCL1, IER3IP1, CDCA5, RABAC1, ZBTB20, ATOX1, DHFR, H1-3, MPHOSPH9, MZT1, RAD51C, TRA2B, SCLT1, MYL12A, NUCB1, MAP4K1, PFDN2, GTF3C6, MT-ND3, LAMTOR1, EIF4EBP1, TMX1, H1-5, TMX4, ATP5MK, CLIC1, NAP1L1, BTG2, CLDND1, ARL4C, TUBA4A, SNRPA1, PSMB8, SEPTIN11, NDUFB10, PSME2, LPXN, STOML2, CDK5RAP2, POLR2J, BNIP3L, PKM, CD69, TNIP1, NUDT1, BUB3, PCBD1, SGO2, CLSPN, SRP9, CLTA, ELOB, DDB2, CALM2, TGFBR3, SP110, TMA7, CTSD, TAOK1, RPSA, PSMA7, PA2G4, NALCN, PSMG2, PPP2R5C, MT-ATP6, SPOCK2, HACD3, RABGAP1L, MT-ND4L, CENPP, ARPC1B, DNAJC8, TECR, PFDN5, RPS24, RNF167, NUP37, EIF3K, IQGAP1, DYNLL1, TMEM160, HMGB3, MOB1A, MT-ND5, SAMD9L, CALCOCO2, MRPS18C, RHBDD2, EIF4A3, CDC25B, OAS2, METTL26, S1PR1, H2AX, TPI1, PPP2CA, ELOVL5, ITGAE, DDRGK1, ATP2B4, CSTB, METTL9, SPCS1, GNLY, SEM1, CKS2, NUF2, COX7A2, RFC2, EZR, CAPZB, MZT2B, RPL22L1, GZMK, NDUFB8, SH3BGRL, CAST, RAB27A, KIF11, UBE2I, AKR7A2, ITGB1, SYNE2, RBM3, NDUFS7, CTSB, IL2RG, PARK7, RIPOR2, PKMYT1, RSL24D1, HLA-DRB1, MT-CO3, COX20, SURF4, GGCT, LSP1, SELPLG, BZW1, STIP1, SEC61B, RPL13, PLAC8, BRCA1, SKA2, HMMR, RALA, SSH2, RPL8, ACAA2, MTHFD2, ELMO1, KNL1, RAB7A, RAB1B, CDK4, USP39, NEDD8, PTPN13, PTPN7, XRCC6, TYMS, EDF1, HNRNPR, TOMM7, MAF1, GLRX3, CCDC107, SARNP, NUDT5, ARHGDIB, RPL13A, ACTL6A, FDFT1, HAUS1, SRP14, RPS9, SNRPE, ITM2A, IFITM2, RAB24, TBC1D10C, ATP8B4, RPA3, ZC3HAV1, ATP5MC2, CYTH1, DENND2D, RPL27A, MRPL41, GPR171, CLEC2B, GSTK1, BIN1, MRPL11, SLC25A5, HSPE1, RPL7, DLGAP5, PLGRKT, CCT6A, GZMM, PEBP1, CSF1, TNFSF10, TAX1BP1, IFI44, SEC11A, MX1, LSM4, NONO, RPL23A, BLM, NME1, HMGB2, HOPX, BCL2L12, SET, UBE2N, NUDT21, GGH, MAP3K8, MT1E, ACAP2, TMPO, RPS5, KPNB1, NDUFA3, MTHFD1, TSC22D3, COX5A, TAPBP, PSMB10, TMBIM6, HLA-DQA1, IL2RA, TK1, ZNF683, GNAS, RFC4, FCER1G, RPS3, NUP107, TUFM, CD151, CKAP2L, SMS, PDIA6, PSAP, HLA-DRA, SHCBP1, LAYN, GABARAPL1, POLR3GL, PGK1, PTPN22, TIMM13, LIMD2, STAT1, ROMO1, SMARCB1, NFATC2, CDCA2, HSH2D, UBA2, CD58, MT-ND2, FKBP1A, HSPA8, GIMAP5, RPS4Y1, DDX5, ARL6IP4, CD5, NABP2, RPL14, SRSF3, TYMP, NDFIP2, SYNGR2, ADAR, STAM, MRPL27, CENPX, RHOC, NDUFC2, XAF1, HSP90AA1, TMEM167A, GSTP1, COX6B1, PTPRC, MCRIP1, POP7, RPL21, H2AC6, CCDC18, PHTF2, EEF1D, DUSP16, DDX17, LRRFIP1, BUB1, DDIT4, NICOL1, RPL32, EMC9, SPN, LAMTOR2, DOCK8, DNAJA1, MRPL15, POLR2L, OAS1, RALGDS, RPL7A, SGO1, ABLIM1, CD3E, APOBEC3C, IKZF3, CD3D, SDHA, TAGLN2, CCNI, STING1, COPS6, SEC61G, H3C4, RPL36A, MND1, TRAPPC1, ATM, DNAJC15, MT2A, TAGAP, CENPM, BLOC1S1, RPL26L1, AK2, GHITM, RPL17, ADD3, AAK1, JARID2, RSL1D1, ATP5MF, NUDC, DNAJC9, CHCHD1, UBE2A, HNRNPUL1, BIRC5, NDUFAB1, TNIP3, CARHSP1, IFI35, NCF4, LY6E, UBA52, SPTAN1, TMEM258, EIF3I, EEF1B2, HLA-E, SH2D1B, DDX39A, RGS1, SLAMF1, RPL23, IRF2, CCL4, CCNDBP1, IFITM3, GDI2, S100A10, RPS15A, SLA2, HIGD2A, UQCR10, REEP5, UBR7, RPS23, FCMR, CD7, PLEK, IGFLR1, ADK, LIG1, CSK, PCNA, SAMHD1, TYROBP, FTH1, RPL9, SFPQ, SOD1, NDUFA12, SNRPB, CSNK2B, ATP5MC3, DDX39B, ARHGAP19, PHB1, ALOX5AP, PSMA1, PPP4C, ARL3, NSMCE2, PLP2, HIRIP3, FUS, DDT, IRF1, SIVA1, RPL27, PGAM1, C1QBP, TERF2IP, KLRD1, MRPL37, SNX9, CFL1, RESF1, SLC25A11, LTB, RPL36AL, GPR25, PSMB1, SNRNP40, YBX1, NDUFB6, RPS21, GPRIN3, PRDM1, PCMT1, CHST12, RTN3, LDLRAD4, SPATS2L, FKBP3, CSGALNACT1, RPS16, ANKRD12, DPM2, NMRK1, RAP1A, EMC7, SDF2L1, ATP6V1G1, TUBA1A, CXCR4, THEMIS, MAPRE2, DYNLT2B, NHERF1, MAL, RPL24, MICOS10, RILPL2, RTKN2, UQCRH, PTMA, EBP, SFT2D1, ATP5PF, GMPS, TLE5, MRPL12, BRK1, MIF, DDX24, NUCKS1, TNFRSF25, SCCPDH, RPS4X, SLBP, SRSF10, EZH2, CBX1, PRPSAP1, TSEN54, DDX3X, CCDC167, FAM174C, LGALS9, FEN1, CRIP1, PPP1R18, RRM1, MRPL36, SP100, NR4A2, RANGAP1, FABP5, TMEM14C, HADH, GBP1, STK17A, RPL31, CD52, FANCI, HLA-DPB1, PLAAT4, UBC, LAT2, CDCA7, SERF2, FKBP5, PCBP1, PSMB6, SAMSN1, IDH2, NUB1, CDK6, PDE4D, ATF7IP, HM13, RPL35, RPS25, ATP6V0E1, ENY2, BSG, RSAD2, MCM5, POLR2E, LCK, LAGE3, HSPA1A, CDC42SE1, ARF1, ITGA4, IFI16, PRDX5, IRF7, CD9, AURKAIP1, RPS27, SIT1, SAMD3, RAB8A, GPR183, VRK1, CBX3, CD8B, MGAT1, HNRNPA0, CORO1B, HSPA5, LEPROTL1, LAP3, MCM3, SCAMP2, ID3, RPL6, DAPK2, GPR65, NPM1, ASF1B, CBX5, TPM4, RPS15, RACGAP1, PRELID1, CYB5B, NFKBIA, NRBP1, MRPL47, KLRG1, GIMAP4, ANXA11, PSMA5, RNF213, IKZF1, CFLAR, PSMC4, MTCH2, PPP1R15A, MRPS12, ANXA5, LCP2, EIF4B, SIGIRR, FTL, HSBP1, INPP4B, PDE4B, LCP1, FKBP11, SRSF7, TNFRSF4, NDUFB1, CYRIB, SH3BP1, SERP1, MIS18BP1, GZMA, HLA-DPA1, IFITM1, RAN, HNRNPD, CD47, ANKRD28, SMDT1, PSMA3, SH2D2A, PSMB9, ADGRE5, ANXA7, APBB1IP, IAH1, AP1S1, MZT2A, ACADVL, EMD, SYTL3, PDCD1, MAGOHB, TANK, DIAPH3, CIB1, RPL22, ATP5F1C, CDC123, SNX6, DOCK10, DRAP1, CENPF, LSM2, OTUB1, GABARAPL2, SRPK1, PFKL, N4BP2L2, PRDX6, TOX, RIN3, CTCF, AREG, NIBAN1, SRSF4, PPP4R2, SAP18, RPL15, FOXN3, ARRB2, IL10RA, VCP, GSDMD, MACROH2A1, ANXA1, SERBP1, HINT1, RPS17, RPS28, NUDCD2, TRNAU1AP, CDC42EP3, STARD3NL, IER2, PRNP, RPLP2, TPT1, PRKCH, VDAC3, UQCR11, LAG3, ARPC5, RPL39, MCM6, CDCA4, YEATS4, RPL3, SAE1, MRPL13, HSP90B1, CCNA2, GPX4, CD164, LIMS1, H2AC16, C12orf57, TIMP1, RBBP8, PNRC1, APOBEC3G, DAD1, HLA-DQB1, SMARCA2, RPL11, NAA38, ALDOA, TRAF3IP3, RPL36, RPS8, PIM2, H2AZ1, AIP, FDPS, CDC45, EEF1A1, PLCG2, CTLA4, PBRM1, ADGRG1, MYO7A, EIF3E, ILF3, ILK, LDHB, DHRS7, KIR2DL4, DEF6, CDCA8, MCM7, AP2S1, PPP1CC, TAF15, TUBA1B, MAF, MAD2L1, LSM5, KIF22, ITGB3BP, XCL1, RECQL, HAUS4, CD40LG, CLSTN3, HPRT1, CCNB1, FCGR3A, NAP1L4, TPX2, ATP6V0C, RPL18, COX7B, CNN2, RBBP4, MAD2L2, MCTP2, EWSR1, LYAR, CCR7, TWF2, ATAD2, LAPTM5, SQSTM1, TOMM5, GPAA1, CX3CR1, SP140, EIF2S2, FIBP, SNRPD1, GADD45B, CCDC124, TCF7, CCDC34, MYL6, NDUFB4, EIF4H, SRSF11, MGAT4A, CD48, IFI27L1, SLC60A2, ATP6V1F, SPCS2, GBP2, DYNLT1, PPP5C, NSD2, TXNIP, TOPBP1, RBX1, ID2, XRN2, SPTBN1, NDUFA13, COMMD6, PRDX1, SEPTIN6, LIME1, FUT8, NDUFB3, TMEM179B, ST13, OSTF1, TIMM8B, PPA1, CUTA, DCTN3, HSPD1, HLA-DRB5, FXYD5, ANXA6, OXNAD1, RIGI, S100A11, IFI27L2, PLEKHF1, TMEM123, RAD51, GMFG, DCPS, GALNT2, MRPL14, CENPK, ILF2, MYL12B, SLIRP, SCP2, CKAP5, MORF4L1, MVP, OCIAD1, TBCD, MPG, BHLHE40, GMNN, NR3C1, EIF3H, ITGB7, PHF11, PRR13, KLRC1, PARVG, KLRK1, COX8A, PIN1, HNRNPA2B1, ACTN4, ACOT7, TPST2, TNR, ARPC5L, CDKN1B, IMPDH2, POLR2H, ABI3, SDF4, CCND3, TMSB4X, TLN1, CXCL13, HLTF, H1-2, LGALS3, HLA-F, NDUFB5, PYURF, CMC2, ATP5PB, TFRC, NFKBIZ, ADSL, PPIB, DUSP2, RNF7, SKAP1, PARP14, CD27, PBXIP1, RPL41, PTTG1, OAZ1, UBE2L6, MCM4, PSMC5, CENPH, RNPS1, FAU, PYCARD, YWHAH, SASH3, ASPM, NDUFB9, EIF2AK2, KRAS, PRDX2, ENO1, KLRC4, CDC37, SH3BGRL3, ACYP1, ARID5B, RBM8A, SIRAL2, RBCK1, RPL4, PSMD4, BARD1, CENPN, CCDC85B, DUSP4, PAG1, H2AC11, USP1, MX2, SELENOT, HLA-DMA, PPM1G, DTYMK, PSMB3, EVI2A, UQCC2, RBM42, JAML, RPS27L, ACTR2, CST7, SMC2, CASP1, HMGN1, CDKN3, WDR83OS, PRKDC, MAT2B, NDUFV2, RPS19, CENPU, SCAND1, EIF5A, ZBP1, MATK, B2M, IFIT1, IDS, APMAP, SUZ12, NCAPG, CCT8, PLK1, PLIN3, TUBA1C, RPL28, HTATIP2, MRPL28, CD2, CD28, CDC20, SUMO3, GRB2, HCLS1, RPL10, ZYX, SMC4, SLC25A3, UBE2B, NDUFS8, MBNL1, MPC2, VPS28, RPL37, LITAF, HELLS, RPN1, PRMT2, MACF1, TMSB10, AURKB, MYDGF, DEGS1, MRPS6, RNASEH2A, PARP9, MSN, CALR, H1-4, CCR6, TNFAIP8, TALDO1, RACK1, PSTPIP1, SPC25, NOSIP, BUD31, RAB11B, RGS2, GNG2, MRPL57, DUSP1, PSMC3, NDUFB7, NCAPG2, ARHGEF1, KIF23, CALM3, KIF15, TMED9, TUBB, ARLN, NCOR2, EPSTI1, POLR2G, CORO1A, GEM, PIK3R1, OASL, AP2M1, TSHZ2, CENPW, FOS, ANK3, SNRPD2, LGALS1, SH3GLB1, RPL19, ETS1, RPL29, CELF2, TMEM50A, SUMO1, POLD2, BTG1, PSMA4, KIF2C, MAST4, PSMA2, ISCU, ANP32B, SELENOW, H3C3, NDUFB2, NDUFA2, PDCD4, ENSA, PAIP2, GABARAP, TOP2A, TBC1D4, RUNX3, MBP, PRC1, ISG15, SLC27A2, UBB, CCND2, MRPS15, MAGOH, CNTRL, TTC39C, BIN2, PAK2, PIK3IP1, SLC38A1, MRPS16, RPL10A, MPHOSPH8, SLC75A1, KDELR1, TMEM109, RORA, MRPS11, SNRNP25, AURKA, MGST3, PAICS, LMNA, ITPR1, PSMD7, STK4, COMMD3, RHEB, ANAPC15, SF3A2, NCAPD2, TRADD, EEF2, CD63, LAT, GNB1, CMTM6, HMGN2, RBM17, TCEA1, SELL, CCT5, G3BP2, GIMAP1, KIF2A, RNF19A, PPIH, RTRAF, ZCRB1, PAXX, PABPC1, RPL37A, RPS27A, ARL6IP5, RPS13, REL, ADAM19, UFC1, RPS3A, TMEM219, KIF5B, NOP56, TXNDC17, BAX, CYTIP, KIFC1, PSMF1, TAP1, SERPINB1, ZWINT, SH2D1A, TMEM256, STK17B, DDX60L, GZMB, GAPDH, EEF1G, GPSM3, LDHA, ANAPC16, PPP1R12A, HNRNPAB, RPS6, CLEC2D, NASP, CTSC, DBF4, VAMP5, AQP3, H3C2, TMEM14A, HNRNPLL, GPI, FOXP3, RER1, CD59, TSPO, UBE2C, ITGA1, TC2N, KPNA2, ZDHHC12, GBP5, SMCHD1, NDUFS6, NELL2, STOM, EIF1AX, SARAF, TSPAN5, RPL39L, PDE7B, NOP10, ACP1, CKAP2, BCAP31, UQCRC2, POLR2K, MT-CO2, DNMT1, HNRNPA1, BACC1, NHP2, LRRC59, ATXN1, PRDX3, CAMK4, RNASET2, CIAO2A, SEC11C, PDS5B, AKNA, RRM2, SKP1, ARPC3, PPP1CA, NCAM1, RPL35A, GLUL, CENPE, PSMD14, RNASEH2C, HMGB1, SLC25A39, GTSE1, STAT3, RALY, TCF19, SUPT3H, ITM2C, LBR, ACTG1, ORC6
Column: Table1.xlsx-Suppl_7-Unnamed_6

Genes (7): CD4, CD163, LAMP3, NCAM1, CD8A, SMN1, CD19
Column: Table1.xlsx-Suppl_8-Supplementary_Table_8_Percentage_of_single_marker_contribution_to_TLS_for_each_patient_pre_and_post_treatment

Genes (986): HDAC9, IL22RA2, CCND2, TREM1, C1QB, GFRA2, GADD45G, MT2A, RAB9A, HCAR3, PIM2, MAGEH1, CD6, ETS1, FBXO2, CD7, IL2RA, PRXL2A, ADAMDEC1, NAALADL1, FCGR3A, RBP1, SELL, LAYN, HK3, CXCR6, HLA-DRA, PLPP1, PLAUR, TMEM176A, CXCL11, UBTD1, SLC5A3, SPRED1, CDA, CLNK, UBE2C, LAMC2, HSPB1, PACSIN1, MAP1LC3A, ATP13A2, CD276, CDK2, LAIR2, TMIGD2, SLC40A1, JUN, CD300A, DUSP2, NR6A1, PLEKHG1, TBC1D8, GNG11, SMPD3, RACGAP1, PTP4A3, DSG2, CARD11, VCAN, MRAS, RAMP1, PLAU, CTLA4, IFI44L, CLIC2, TK1, IL18, PKMYT1, ZG16B, ATF5, TNFRSF11A, GRSF1, ISG15, LGMN, MT1E, VTN, TCEA3, TCF7L2, FHIP1A, HILPDA, ALDH1A2, PIM1, GM2A, PMAIP1, PPIC, CA11, HSP90AA1, CRYBG1, ICA1, TRAFD1, BLNK, APOC2, DERL3, IL2RB, QPRT, ENPP1, CXCR3, ANKH, SDHB, SMIM5, CD8B, JCHAIN, PDPN, ENPP2, CCR7, AXL, GPC5, SMOC1, MAST4, GALM, FOXP3, MMD, SLCO2B1, CDKN3, MATK, CXCL5, CD1B, ATP1B1, ROBO1, TMEM14A, KLRD1, SLC11A1, HSD17B14, MS4A6A, PPA1, GJB2, MMP14, ITM2A, TSPAN5, PDE3B, WARS1, FABP5, PLXNA4, LIMCH1, TLR10, CCL4, CYB561A3, GBE1, KRT6A, TRAF1, CD207, TOX, GBP4, CD2, RASL11A, DAPP1, EDN1, PLCB1, CD82, SNAI1, YWHAH, MCOLN2, TPM2, GEM, ENOX1, CD3D, MGST1, CENPE, BIRC3, FGL2, CXCL2, FKBP11, PAPSS2, MMP19, TYMS, PTPRS, ALDH2, PCLAF, PMP22, ABL2, MFSD12, CMKLR1, IFI6, CCL4L2, ACP5, IL15, CERS6, LY9, IL1RN, DUSP5, ANXA6, PPT1, COL4A1, TIMP2, BCL11B, PLD4, TMEM176B, STRIP2, GBP5, BTLA, DUT, MERTK, DYNC2I2, GTSF1, ADAM12, TUBB2A, SDC2, LAMP3, FCMR, AREG, GPR183, CLEC4E, CCNG2, ADORA2A, SPP1, SERPINB1, IDH1, CTSA, GGT5, CBR3, NAAA, MKI67, PLA2G7, CCDC200, KRT16, ITGA9, CXCL3, MTSS1, TMPO, STAB1, IL10, TSHZ2, GPR35, VMO1, ID1, PNMA1, ST6GAL1, EGLN3, GPAT3, CCSER1, CD38, GZMM, TNNT1, PDE4DIP, LILRB4, ZNF331, C2, CD80, PLD3, DDIT4, PROCR, CAMK2D, GTSE1, ALOX5AP, PLVAP, SATB1, IFITM1, NUB1, CD163L1, GINS2, C5AR1, FCGR2B, CPM, CHMP1B, TNFRSF11B, SUSD1, CD1C, APOE, DAB2, SERPING1, CSTB, H2AC11, NLRP3, BATF, BNIP3L, CCL3, GNAO1, PROC, THEMIS, HSPH1, APP, HLA-DOB, C12orf75, GLO1, CAMK4, NELL2, GLMP, TNS1, SOCS1, SIRAL2, FABP3, FCHSD2, RGS16, MYOF, TLR9, F3, IL32, KLRK1, FOXD4L1, INPP4B, CD200, SLC1A3, TPX2, GADD45B, ADAM19, DEPP1, NUPR1, MAMLD1, GZMA, KRT14, CCNB2, SERPINH1, AK4, P2RY14, CYP1B1, ITGAX, FAM110A, PDE7B, PLAC8, CLEC9A, IFIT2, GADD45A, CA2, CRYM, CXCL13, RHEX, RUNX2, SLCO5A1, HSPA6, HCAR2, HMGN3, RORA, SINHCAF, MCM7, SVIL, MZB1, IL1B, HS3ST1, PRDX2, NR4A3, ACAT2, CLEC10A, CKS2, INHBA, F13A1, KRT17, ATP2B4, SPHK1, NCEH1, NEURL3, HOPX, PPM1N, CEACAM3, C1orf54, SERPINE2, C3, SLC44A2, IL23A, NMB, CLDN1, ALCAM, ACOD1, CFD, HSD3B7, UGCG, RNASE2, FCN1, KIF23, FBP1, ZAP70, P2RY13, DNAAF1, CD3G, HBEGF, FCGBP, ANKRD33B, MREG, SNX9, PTPRG, ZC3H12A, SIT1, GGH, SIGLEC12, LAMP5, RAB8B, KCNN4, COL14A1, MAFB, MSC, MCM5, UHRF1, CD14, NOPCHAP1, ITGB8, TMEM97, PRDX1, CKB, TMIGD3, ITM2C, HSPA1A, ALDH1A1, SCML4, FLT3, IGFBP7, SPARC, MT-ND6, S100A2, CD81, MARCO, STMN1, LAD1, SH2D1A, CD209, IL12RB2, CXCL10, GZMK, CDCA5, NDC80, PHLDA2, TNFAIP2, SH2D2A, CD5, LIPA, MARCKS, FMNL2, L3MBTL4, TCTN3, S100B, TNFSF15, CCL20, TBC1D2, APOBEC3A, NAPSA, ITGB7, OLFML2B, CD109, MCM2, TNFRSF21, CCDC28B, GZMB, LTB, SOD2, SLC29A1, G0S2, MUC7, NDE1, MSR1, CXCL8, PLIN2, SYTL2, PSD3, TNFRSF25, TNS3, CSF2RB, MACROH2A2, RAPH1, ICAM1, VAT1, TMEM138, GLUL, PRF1, LMCD1, ID2, SPOCK2, MGLL, VEGFA, NLGN4Y, UPB1, CFP, DHFR, HMSD, SERPINF1, OASL, SLC22A23, IFI27, PHF19, EPHB1, TNFRSF18, GPBAR1, FAAH2, ACP2, H1-3, ERRFI1, CD59, IRF4, GPR84, GNLY, COL24A1, SPINK1, TSPAN4, NPL, KDM2B, FEN1, MAP3K14, CLPTM1, PLEKHA5, TSC22D1, MITF, IRF8, CLEC5A, CD96, ITGA5, MUC5B, NET1, FSCN1, PPM1J, LGALS3, IER3, S100A13, BLK, CDH17, KCNMA1, IL4I1, MMP1, SDS, SOX4, NR1H3, TEX14, DRC9, ASAH1, CRIP1, MAFF, CSRP2, TNFSF9, CD163, HMG20B, MARCKSL1, NRG1, S100A8, LYZ, THBD, HLA-DPA1, CLEC2D, PDLIM1, NCALD, CTSW, MAP3K13, GCHFR, SYNGR2, HES4, ADA, PIP, AOC1, QPCT, CD9, SLC38A6, COXFA4L3, GPR171, SLAMF8, NAV1, FILIP1L, FAM20C, ACVR1C, CCDC50, IL1A, CD1A, NRP1, TFRC, CTSD, LILRB5, JAKMIP2, MYMX, GPNMB, NCOR2, TSPYL2, SEMA7A, TUBA1C, GIMAP5, EREG, CST7, HAPLN3, TCF4, CD1E, PPY, BID, LIME1, BCL11A, CCL2, PDCD1LG2, RHOB, PID1, PELI1, H2AC16, APOC1, SYNE2, HMGB3, CCL13, ANXA3, WDFY4, LGALS2, TNFSF4, SDC3, TFPI2, AQP9, TCL1A, TUBB2B, ASF1B, CCL19, MALT1, BASP1, LACC1, UST, OLFML3, RNASE1, TNIP3, PTCRA, RARRES1, SH3PXD2B, OSM, PASK, SCARB2, TCN2, CAMK1, PKIB, RETN, TUBA1B, PPP1R14A, CST3, FLT1, TRAF4, EGR1, BCL2A1, SLC7A8, MCM4, ZWINT, CD8A, OLR1, CD52, SLAMF9, LY6E, ANKRD37, IKZF3, MYBL2, S100A14, RCAN1, CXXC5, IZUMO4, CCL17, LCK, TIMP1, FUZ, ISG20, TXNDC5, CD99, CSTA, CD36, PPARG, IDO1, SCPEP1, ACOT7, CTSB, FNIP2, DNASE1L3, INSIG1, SYNPO2, CXCL1, ABCA1, CCL3L1, BIRC5, FRY, H4C3, BNIP3, HMGN2, TOMM34, CLIP4, FCER1A, GNL3, PALLD, GATA3, HLA-DQB1, CHI3L1, SLC20A1, MAL, SUSD3, SLC25A37, HK2, FOLR2, TNNT2, SLC43A3, HLA-DQA1, LHFPL2, GBP1, IL6, HSPA1B, LILRA4, CLEC4C, TMEM150C, WFDC2, EPHX1, SLAMF7, SPON2, PHLDA1, CTSL, ID3, CEMIP, EMP2, LRRC26, XBP1, H2AZ1, MT1F, VAMP5, ADM, GSN, GRAMD1A, PARM1, TREML1, TUBB, CCL7, CYP7B1, DOCK4, TM4SF19, NMRK1, CD70, MT1M, NIBAN1, FCGR1A, TBC1D4, SQLE, H1-0, CPNE3, SEPTIN1, LBH, H2BC9, TCF19, RUFY4, ERO1A, SOCS2, SLC39A8, TNF, TOP2A, PLCG2, KLRB1, GPR34, STAT1, CD3E, RMDN3, TGM2, SUCNR1, CENPW, CD69, VSIG4, SASH1, AUTS2, CADM1, ARHGAP10, IL3RA, SGK1, HSPA5, RRM2, MT1G, LDHA, TREM2, NEK8, MMP9, TNFRSF9, LTC4S, SNX3, DEFB1, SLC16A10, IL18BP, NCCRP1, MND1, TTYH2, SERPINB9, IGF1, TNFRSF4, ITGAM, SLC15A4, SOX5, PTGS2, RRAD, MT1X, MX1, RGCC, LAT, ADTRP, LMNA, B3GNT5, CD27, CSF1, KIF2A, FTL, PTTG1, NFKBIA, GPM6B, DSC2, ICOS, ENO2, CBLB, C1QC, TNFAIP3, BCAT1, TUBA1A, SIGLEC10, TACSTD2, IGFBP4, HLA-DRB5, TXN, C3AR1, TIGIT, NRP2, CDKN1A, CD274, CKLF, CREG1, CHAF1A, XCR1, MT1H, HLA-DRB1, EBI3, RASSF4, CD83, DUSP4, MRC1, ACHE, CCL8, CCND1, ANGPTL4, AURKB, RSAD2, CLEC11A, KMO, MYO1E, SNX22, UBD, PLTP, GNG2, HLA-DQA2, CKS1B, H3C4, PCNA, MMP12, RAB7B, BATF3, CCL22, HMGB2, ME1, MAD2L1, TIFAB, ACSL1, HLA-DQB2, IFNG, CXCR4, IDH3A, PSAP, ZNF296, GPR137B, GPR157, AQP3, HLA-DPB1, DBN1, FDX1, MTHFD2, SLPI, STEAP1B, RBP7, IRAK2, NCF1, WNT5B, FAM20A, SLC5A6, TENT5C, CALCRL, COBLL1, IKZF2, MS4A7, DNAJB1, CCR1, LDLRAD4, SCT, CCL5, CYP27A1, NUSAP1, TNFAIP6, PRC1, PPP1R14B, FYN, CD68, CD300E, H1-4, TMEM37, PLEK2, P2RY6, SLAMF1, C1orf21, C1QA, ZFAT, MS4A4A, S100A9, GZMH, IL7R, TRIP10, AMPD3, TSPAN13, NIBAN3, TCEAL9, BEX3, A2M, HERPUD1, SKAP1, SLC7A5, SMIM14, GRN, RGL1, FUCA1, SIRPG, KLF2, NEGR1, NDRG2, IFIT1, CCL18, POGLUT1, SLC7A11, ANKRD55, LAG3, STAP1, FRMD4A, AFF3, TVP23A, CRLF2, LILRA5, LILRB1, ATAD2, ACE, KLRC2, LMNB1, OAS1, ZNF683, H2AX, TRIM16, PLAAT3, ZFAND2A, PDCL3, GCSAM, SEL1L3, TRPM4, CENPF, TNFSF10, KPNA2, FCGR2A, ENO3, GAL3ST4, RTKN2, PNOC, MAP1A, LGALS3BP, MSANTD3, ASGR2, CD40, SMPDL3A, TMEM107, H3C2, ALAS1, GLCCI1, TASL, IL1R2, KRT5, TSPAN15, CTSC, LY75, DLGAP2, AZIN2, KIF22, CALHM6, IFITM10, CCL24, MCEMP1, CPVL, PTGDS, CLIC3, S100A12, H3C3, NKG7, OPN3, IRF7, ARAP2, BCL2L14, CAPG, SPIB, PDCD1, CDC45, PLAAT4, BAG3, IFITM3, HMOX1, SELENOP, RUBCNL, GAPT, DNASE2, CD247, LAMP1, SIGLEC1, CXCL9, ARMH1, GIMAP7
Column: Table1.xlsx-Suppl_9-Unnamed_6

Paper: PMC11652363
